Paper: PMC9376964
Source: Rummagene, which extracts columns of genes from supplementary tables. Genes are given as human symbols even where the study used another organism, and not in the table's order.

Column: v1.xml-Table_1-Nearest_gene
Genes (10): GATA4, HDDC2, IRX3, MAPRE2, PRKCA, SCN5A, TBX20, TBX5, WT1, ZFPM2
